Paper: PMC9135243
Gene lists read by software from the paper's tables and supplementary files (Rummagene). Names were converted to human gene symbols, whatever the organism studied; row order is not kept.

Column: pone.0266620.s011.xlsx-S5_Table-Unnamed_1
Caption: that neither stable nor transient SPRR1A overexpression changes the expression of these signature genes (**S5 Table**)  The expression of SPRR1A and signature genes of the molecular subtypes of PDAC in our transcriptomic data in the stable and transient SPRR1A-overexpressing cells.(XLSX)  Click here for additional data file
Genes (49): AGR2 AGR3 ANXA10 ANXA8L1 AREG BTNL8 CDH17 CEACAM6 CLRN3 CST6 CTSE CTSV CYP3A7 DHRS9 FAM3D FGFBP1 GPR87 KRT15 KRT17 KRT20 KRT6A KRT6C KRT7 LEMD1 LGALS4 LY6D LYZ MYO1A PLA2G10 PRR15L REG4 S100A2 SACK1A SCEL SERPINB3 SERPINB4 SLC2A1 SPINK4 SPRR1A SPRR1B SPRR3 ST6GALNAC1 TFF1 TFF2 TFF3 TNS4 TSPAN8 VGLL1 VSIG2

Column: pone.0266620.s009.xlsx-S3_Table-Table_S3_Primer_sequences_used_in_RT-PCR
Caption: (Roche, Basel, Switzerland) according to the manufacturer’s instructions. The PCR primers are listed in **S3 Table**  Primer sequences used in RT-PCR.(XLSX)  Click here for additional data file
Genes (6): ACTB CDH1 CDH2 RREB1 SNAI1 VIM
